Paper: PMC12912791
Source: Rummagene, which extracts columns of genes from supplementary tables. Genes are given as human symbols even where the study used another organism, and not in the table's order.

Column: v1.xml-Table_2-Protein
Genes (9): ADIPOQ, APOF, ARHGAP1, C9, CCDC126, CD14, FSTL3, LMAN2, NPDC1
